Gene lists read by software from the paper's tables and supplementary files (Rummagene). Names were converted to human gene symbols, whatever the organism studied; row order is not kept.

Genes (7): ACAN, BGLAP, COMP, GAPDH, MMP13, SOX9, VEGFA
Column: mmc1.docx-1-Gene

Paper: PMC12181029
